Paper: PMC10269834
Gene lists read by software from the paper's tables and supplementary files (Rummagene). Names were converted to human gene symbols, whatever the organism studied; row order is not kept.

Column: spectrum.03688-22-s0001.pdf-11-culture
Genes (7): C2, C3, C4A, CD1A, CD1D, DIO2, DIO3
